Paper: PMC8971413
Gene lists read by software from the paper's tables and supplementary files (Rummagene). Names were converted to human gene symbols, whatever the organism studied; row order is not kept.

Column: 41598_2022_Article_9403.nxml--Haplotype_name
Caption: LD with the haplotype, we successfully uncovered five protein-changing DNA variants as candidates (Table **4**)  Candidate variants potentially explaining the identified haplotype regionsDescriptionNOTCH3SMC2eRIOX1KIR2DS1PCDH15
Genes (9): ATP2C1, CASR, CHD7, CHDH, FGF8, FGFR1, GNRHR, PROK2, PROKR2

Column: 41598_2022_Article_9403.nxml--Unnamed_8
Genes (6): KIR2DS1, NOTCH3, PCDH15, RIOX1, SMC2, TFB1M
